Paper: PMC2906488
Gene lists read by software from the paper's tables and supplementary files (Rummagene). Names were converted to human gene symbols, whatever the organism studied; row order is not kept.

Column: 1471-2105-11-309.nxml--Name
Caption: same data sources and algorithms as in the first experiment. As shown in Table **6**  Results of experiment 2: prioritization of prostate cancer genes by genomic data fusionENSG00000085719ENSG00000107736ENSG00000115504ENSG00000138294ENSG00000142515ENSG00000153814ENSG00000164715ENSG00000172349ENSG00000175029
Genes (8): CDH23, IL16, LMTK2, MSMB, EHBP1, KLK3, JAZF1, CTBP2

Column: 1471-2105-11-309.nxml--Ensemble_id
Genes (8): IL16, EHBP1, LMTK2, CPNE3, KLK3, CTBP2, JAZF1, CDH23
